Paper: PMC5320777
Source: Rummagene, which extracts columns of genes from supplementary tables. Genes are given as human symbols even where the study used another organism, and not in the table's order.

Column: 12263_2017_Article_554.nxml--Unnamed_0
Caption: was extracted using RNeasy Mini Kit (Qiagen). RNA quality and integrity were tested on **1**  Probe sets for real-time PCRSOCS1TNFAIP3TNFAIL1BMCP1PTGS2IL618S
Genes (7): CCL2, IL1B, IL6, PTGS2, SOCS1, TNF, TNFAIP3
